Source: Rummagene, which extracts columns of genes from supplementary tables. Genes are given as human symbols even where the study used another organism, and not in the table's order.

Genes (10): MDM2, CCNE1, KRAS, PTEN, EGFR, CDK4, ERBB2, ARNT, CCND1, TERT
Column: main.nxml--Known_Proto-Oncogene_Tumor_Suppressor_Gene_in_Region
Caption: dense single nucleotide polymorphism arrays, described 57 significantly recurrent copy-number alterations in these tumors (**Table 18.4**)  Top Focal Regions of Amplification and Deletion–MDM2MYC@EGFRCDK4KRASCCNE1ERBB2CCND1TERTARNTCDKN2A/ CDKN2BPTEN

Paper: PMC7158196
